Paper: PMC5497588
Gene lists read by software from the paper's tables and supplementary files (Rummagene). Names were converted to human gene symbols, whatever the organism studied; row order is not kept.

Column: v1.xml-Table_1-Protein_ExpressionZ-score_RPPA
Genes (12): GATA3, STK11, CCNE1, CCNB1, ESR1, PRKAA1, SRC, MAPK9, SYK, AR, BCL2, PGR
